Paper: PMC7263628 (part 1 of 2)
Source: Rummagene, which extracts columns of genes from supplementary tables. Genes are given as human symbols even where the study used another organism, and not in the table's order.

Column: mmc6.xlsx-LAT001-Gene; mmc6.xlsx-LAT002_RA007-Gene; mmc6.xlsx-LAT003-Gene; mmc6.xlsx-LAT005-Gene; mmc6.xlsx-LAT006-Gene; and 9 more
Caption: ploidy and purity, and gene fusions for potential resistance mechanisms (Tables S3, S4 and **S5**)  Table S5. Focal Copy-Number Amplifications and Deletions, Related to Figures 2, 3, and 4
Genes (664): AXIN2 IKZF1 ARHGEF10L SF3B1 CDH1 MPL MLF1 MLLT10 DDX10 PER1 BRCA1 SYK BARD1 SDHAF2 MLLT1 PTCH1 SBDS SMAD3 SMARCB1 ID3 FKBP9 GAS7 LASP1 CDK4 RFWD3 CCND1 FAT1 MYOD1 H3-3B TCF12 ARHGEF12 TFG FBLN2 PRDM16 RSPO2 SKI KDR PLAG1 FANCF KMT2C BCL2L12 LRP1B NUMA1 SALL4 CPEB3 N4BP2 GATA3 TNC BUB1B GNA11 CDKN2A AFF4 NAB2 ERBB4 WIF1 SOX2 PDGFRB PCBP1 EIF4A2 FES PREX2 XPC ITK RB1 BCL11B PIK3CB POLG PDGFRA CDKN2C MAFB PDGFB EED BAP1 LHFPL6 KAT7 DDB2 NFE2L2 GPC5 GLI1 HOXA13 ABI1 CRTC1 MN1 CUX1 LYL1 LMNA MAP2K2 RGPD3 CIC PTPN6 NT5C2 PBX1 NIN EXT2 MYO5A BCL2 DDR2 CDKN1A ZNF521 ERCC2 FGFR3 SLC34A2 MYH9 ACVR1 FOXL2 ROBO2 TNFAIP3 DNMT3A ARNT SND1 USP8 MYC KDSR WWTR1 FAT3 ETNK1 PPP6C NTHL1 KEAP1 NSD1 NBEA CASP3 LIFR HMGA1 RAD51B EPAS1 MAP2K1 EZH2 RHOH AFF3 ZNF384 ATM MAP3K13 COL1A1 HMGA2 TCF7L2 TRIM24 GOLGA5 JAK3 SETBP1 EBF1 MSH6 CHCHD7 NFKBIE FGFR2 GRIN2A MTOR MACC1 PRCC S100A7 RAP1GDS1 PICALM ABL2 ELK4 RPL22 ETV6 PRKACA CASP9 CLIP1 FLT3 CD28 TBX3 BCLAF1 APC CYLD CASP8 FBXW7 CTNND2 CD79B KIF5B TET2 SLC45A3 PTPRT SDHD B2M CDH11 CHEK2 STIL NCOA2 STAG1 OMD ERBB2 ERBB3 ACSL3 GNAS FOXR1 RUNX1 PIM1 OLIG2 NUP98 TP53 PIK3CA LCP1 CHD2 FGFR1 ALK SRSF2 GMPS BCL9 NFKB2 EML4 SH2B3 CYP2C8 HNRNPA2B1 COL3A1 LATS1 TCEA1 KLF6 CXCR4 FAM131B TAL2 ACKR3 FAM135B RAC1 APOBEC3B MLLT11 VAV1 RBM15 ZNF429 YWHAE FUBP1 PAX3 CNTNAP2 ZEB1 HERPUD1 SOX21 FCRL4 H4C9 POLE TNFRSF14 EWSR1 SMARCE1 VTI1A FOXO3 PTPRC EPHA7 DNAJB1 BMPR1A SRC BAZ1A ARID1A STAT6 FANCA ERCC4 TRRAP KNL1 RPL5 HLF CLP1 RARA TFEB HRAS LZTR1 HOXD13 RET QKI SETDB1 HSP90AA1 POLD1 CUL3 CALR DCC FAT4 TRAF7 CBFA2T3 NDRG1 BCL3 PRDM2 STRN TSC2 IL21R BRIP1 NSD2 PCM1 LARP4B IRF4 EGFR PIERCE2 USP6 CRNKL1 MYCL CARS1 NUP214 CCND2 NTRK1 PALB2 MRTFA EIF3E KCNJ5 CREB1 CCNB1IP1 ANK1 CLTCL1 PTK6 ARID2 SMAD2 MYCN RGS7 FCGR2B SMARCD1 CEP89 CCDC6 MYB WDCP PTPN11 SUFU KMT2A LSM14A NBN DICER1 KAT6A HOXD11 ETV4 ELF3 SETD1B CNBD1 TAL1 BIRC6 PAX5 ARHGAP26 IDH1 CCR4 ISX CNTRL NF2 MAP2K4 AKT3 H3C2 POU2AF1 NKX2-1 IL7R TSHR FNBP1 MUC16 CAMTA1 ATR ERC1 JAK2 RNF43 FH LPP PDCD1LG2 STAT3 IDH2 MAF AXIN1 RMI2 TFPT SFPQ AFF1 GOPC NOTCH1 ARHGAP5 CREB3L1 BRCA2 STK11 MECOM MYD88 JAK1 HEY1 GATA2 PRPF40B FHIT PPFIBP1 TGFBR2 KMT2D ECT2L CD209 FOXA1 SPOP HOXA11 SPECC1 PRKCB CCNC MLLT3 CDK6 PML LEPROTL1 TET1 LATS2 CHD4 RABEP1 FEN1 ESR1 ARID1B MAX AKT2 DEK BTG1 SMAD4 ELN SH3GL1 CEP43 CD274 DDX5 CSF1R NR4A3 CHIC2 USP44 BCR AKT1 MDM2 NRG1 POLQ ROS1 PPP2R1A HOXA9 PAX8 SDC4 FIP1L1 PMS2 BRD4 KDM5A ITGAV CDK12 BIRC3 PRKAR1A FUS TLX3 LRIG3 CHST11 NSD3 TCF3 REL KAT6B MEN1 MALT1 UBR5 ALDH2 SFRP4 DDIT3 BCL11A NFIB CTCF COX6C ABL1 TERT ETV5 KTN1 KLF4 TRIP11 WNK2 LCK NUTM1 TMPRSS2 NTRK3 SIX2 CBLC SIRPA FLI1 NCOR2 ERG SIX1 TENT5C BLM TRIM33 CCR7 MLH1 EXT1 PMS1 CTNND1 SOCS1 PRF1 FBXO11 CBFB MUC4 ZBTB16 ZNF479 SDHC COL2A1 CCND3 EPHA3 CYSLTR2 MLLT6 ACVR2A FANCD2 CCNE1 STAT5B FOXO1 MDM4 PBRM1 TPR TP63 HSP90AB1 PAX7 RANBP2 WRN NCOA1 CTNNA2 FAS CBL VHL CSF3R TCL1A MSH2 BCL10 SRSF3 CDH10 PHOX2B PTPRB KNSTRN PSIP1 CBLB MET GPHN SDHB CNBP SDHA CANT1 BCL7A FGFR4 LEF1 MYH11 ZFHX3 XPO1 NCOA4 HOOK3 RECQL4 BCL6 HNF1A ZNF331 THRAP3 NPM1 BRAF CD79A MAP3K1 TAF15 LMO1 BMP5 TFRC MSI2 MUTYH KIAA1549 ZNRF3 CTNNB1 DNM2 HIF1A SPEN ATF1 JAZF1 CD74 TSC1 BAX FEV SMARCA4 CARD11 PIK3R1 CRTC3 RPN1 ASXL2 KLK2 AKAP9 GNAQ CLTC MNX1 A1CF PWWP2A GRM3 PABPC1 EPS15 TPM3 MAML2 RUNX1T1 RNF213 FOXP1 ELL MGMT PRDM1 ACSL6 PTPN13 PTEN CDC73 MITF FSTL3 KIT TNFRSF17 NF1 CNOT3 MAPK1 TBL1XR1 SUZ12 RAF1 AFDN PPM1D IKBKB ARHGEF10 ATIC NACA CREBBP CDX2 TOP1 HOXC11 RSPO3 NUTM2A SET HIP1 BCL9L MUC1 BRD3 DGCR8 RALGDS SS18 RAD21 SETD2 H3-3A XPA FANCE NRAS MB21D2 CSMD3 EZR EP300 RHOA KRAS PDE4DIP DCTN1 JUN ASPSCR1 SRGAP3 RAD17 CDH17 ZCCHC8 ERCC5 FLT4 NCKIPSD IL2 IL6ST CEBPA FLCN LMO2 SHTN1 SGK1 PRRX1 ATP1A1 ERCC3 PTPRK TLX1 CREB3L2 PAFAH1B2 U2AF1 TMEM127 CIITA NOTCH2 PLCG1 WT1 DROSHA ETV1 FANCC TPM4 NCOR1 NFATC2 HOXC13 SMO DDX6 TEC SS18L1 FANCG ASXL1 PPARG PTPRD CACNA1D POT1 CDKN1B IGF2BP2

Column: mmc6.xlsx-LAT009-Gene
Caption: ploidy and purity, and gene fusions for potential resistance mechanisms (Tables S3, S4 and **S5**)  Table S5. Focal Copy-Number Amplifications and Deletions, Related to Figures 2, 3, and 4
Genes (663): TPM4 BAZ1A GATA2 ACVR2A HSP90AA1 CCND3 TEC CD209 POLG JAK2 PTEN CCND2 PMS2 CDH1 FAT3 RABEP1 HERPUD1 MET PWWP2A MAML2 KRAS ELF3 PTPRB TMEM127 AKT3 GLI1 U2AF1 PREX2 GNAS HEY1 PIM1 GAS7 LCP1 DDB2 ARHGAP5 BRD4 EWSR1 FH AXIN2 FOXO1 OLIG2 WRN SH3GL1 CSMD3 MAF MECOM USP6 PPP6C MSH6 SPECC1 RB1 POU2AF1 TCEA1 CREBBP FLI1 LPP PALB2 ASXL1 ATM CHST11 BTG1 XPO1 SMARCE1 NSD2 COL3A1 RSPO3 ALDH2 CASP8 RHOA EXT2 TOP1 PAX5 MPL BIRC6 SOX21 SETD1B BCL6 RNF43 AFF3 CNBP FEV MITF CCNB1IP1 IKBKB AKT2 HOXA11 CPEB3 ERBB2 TFPT COL2A1 TAL1 BCL9L NCOA1 IL2 SDHA KCNJ5 DGCR8 MDM2 ATF1 DDIT3 PIERCE2 LYL1 CEP43 UBR5 SPEN RUNX1 STK11 FUS PBRM1 PRPF40B NRAS PRCC BCL9 RUNX1T1 KDR MLLT6 WIF1 PPM1D GNA11 LRP1B ROBO2 BUB1B POLQ SKI KLF6 VAV1 CD79A SMO MALT1 STAG1 TRIM24 STRN TSC1 NPM1 CTNNB1 ANK1 DDR2 SND1 OMD PDGFB CDH11 SLC34A2 CCNE1 EZH2 PCBP1 PIK3R1 FLT3 KDSR ERG CLP1 JAZF1 CDK12 MAPK1 MYO5A MSH2 TAF15 TFG ARID1B EML4 BIRC3 NCKIPSD FIP1L1 BCL11A CHIC2 TSHR KLF4 CEP89 LASP1 ACKR3 FAT4 ACVR1 CYP2C8 NUTM1 SRSF2 CUL3 SOX2 RNF213 ATP1A1 SALL4 HOXD13 NIN CNTRL KEAP1 BMP5 CTCF CUX1 EPS15 SF3B1 IDH2 RARA GOPC MB21D2 TMPRSS2 BCLAF1 S100A7 FBLN2 ARHGEF10L FOXP1 TCF7L2 MUC1 KMT2A PER1 RPL5 RBM15 XPA EED CDKN1B KNSTRN CLTCL1 ASXL2 H3C2 COX6C CD79B ABL1 SDHAF2 PBX1 SPOP MTOR STIL GATA3 NSD3 GPC5 BRCA1 DICER1 CSF3R XPC SDHB PTPRC HMGA1 SGK1 CEBPA RAC1 ARID1A KMT2C FANCA SET LIFR KAT7 KIAA1549 SFRP4 PRRX1 HOXC11 FANCG ATIC LSM14A SH2B3 TPR RPN1 MLLT1 FBXO11 CDK6 TRRAP CCDC6 ESR1 NFIB EPHA3 CDH17 FANCE MYC FBXW7 IRF4 NSD1 A1CF PRKACA PRKAR1A KIF5B CHD2 HOOK3 SRC EIF4A2 ARHGEF10 PIK3CA CANT1 BRCA2 LCK TPM3 PAX7 TBL1XR1 MAFB CTNND2 CHD4 NFKB2 WWTR1 CXCR4 PDGFRB CTNND1 PLCG1 LMO1 EXT1 THRAP3 BRAF ARHGEF12 NTHL1 RANBP2 MEN1 MUC4 RAF1 CYLD HNF1A H3-3B AFF1 NFATC2 DDX10 PTPRT HOXA9 LMNA PTK6 EPAS1 ARID2 VHL BRIP1 MSI2 CRTC1 NFKBIE PPFIBP1 DCC TAL2 SUFU PTCH1 ACSL3 NT5C2 CDKN2A PAFAH1B2 NR4A3 TLX3 DDX5 SUZ12 RGPD3 RET SETDB1 TLX1 SMAD2 SOCS1 CBFB EIF3E POLE PTPN6 MAX SLC45A3 PAX3 CHCHD7 ETNK1 WT1 IL21R TET2 FAT1 CREB3L2 KAT6B PML MLH1 MYCL ETV6 N4BP2 CBLB CIC BAP1 HIF1A ETV4 MNX1 ERBB3 DDX6 RAD21 PMS1 FAM131B CCND1 JAK1 FGFR1 SRSF3 GRM3 FGFR3 CALR RALGDS TNFAIP3 PHOX2B BMPR1A LATS1 MYD88 SMAD4 ETV5 FANCD2 CAMTA1 SETBP1 ALK JUN CDX2 FOXO3 CIITA TET1 MN1 ERCC5 TCL1A FANCF SMARCD1 CLIP1 ZFHX3 GRIN2A SDC4 FAM135B FHIT TNC ZNF331 ROS1 MAP3K1 LATS2 ELK4 QKI PTPN13 BCL11B NBN PIK3CB RFWD3 CDKN1A VTI1A CDK4 FOXR1 MYB CD274 FKBP9 FGFR4 CBLC MLLT10 SIX2 HSP90AB1 PDE4DIP RMI2 PABPC1 SS18 USP44 MAP3K13 SETD2 ELN FOXL2 NTRK1 NRG1 LARP4B USP8 STAT6 RPL22 FUBP1 LEPROTL1 CREB1 DROSHA PTPN11 PICALM EBF1 BCR MLLT3 KLK2 PSIP1 BCL7A PDGFRA PAX8 BARD1 NKX2-1 SMARCA4 ITK NBEA CSF1R ATR KMT2D BCL2 CBL ZNF384 CDH10 LEF1 TCF3 MAP2K2 YWHAE IL6ST MLLT11 STAT5B NUP98 SIX1 NFE2L2 BRD3 IDH1 MAP2K1 RGS7 KNL1 FSTL3 CARS1 CCR7 TRAF7 NOTCH1 B2M CNBD1 ERC1 NCOR1 CCR4 H3-3A MRTFA CRTC3 FGFR2 PTPRD FCGR2B GNAQ TBX3 IGF2BP2 NUMA1 ERBB4 BCL10 ABL2 H4C9 AXIN1 AFDN HIP1 PCM1 ARHGAP26 MACC1 NUP214 BCL2L12 NACA LRIG3 PRKCB PTPRK APC ISX IKZF1 NDRG1 NCOR2 FEN1 RSPO2 CCNC EPHA7 HNRNPA2B1 MGMT FNBP1 ABI1 ZNF429 NCOA4 FOXA1 LZTR1 TENT5C CDKN2C NCOA2 SHTN1 KIT RHOH SS18L1 POLD1 AFF4 SMAD3 CNOT3 CHEK2 ELL NTRK3 CLTC IL7R MYH9 TGFBR2 TCF12 RAD51B CNTNAP2 BCL3 FES SYK PPARG FLT4 MAP2K4 ZBTB16 RAP1GDS1 HOXA13 APOBEC3B ZEB1 POT1 SIRPA CYSLTR2 NOTCH2 TP63 PRDM16 ITGAV HRAS STAT3 PDCD1LG2 MYCN AKT1 RAD17 KDM5A FCRL4 ERCC3 AKAP9 ACSL6 CDC73 HOXD11 HMGA2 KAT6A TSC2 ARNT MLF1 CACNA1D PLAG1 LMO2 CREB3L1 MUC16 TFEB ASPSCR1 ZNRF3 BAX SBDS MYOD1 FANCC CASP3 SFPQ REL TP53 LHFPL6 HOXC13 PPP2R1A GMPS ZCCHC8 TERT CARD11 CASP9 SRGAP3 MYH11 GPHN TRIM33 ETV1 DNM2 ID3 TNFRSF17 CD28 ECT2L DCTN1 PRDM2 TNFRSF14 GOLGA5 WNK2 DNMT3A TFRC PRDM1 ZNF521 FLCN ERCC2 WDCP DEK MDM4 MUTYH JAK3 NF2 FAS SMARCB1 HLF CTNNA2 SDHC EP300 DNAJB1 CD74 TRIP11 PRF1 ZNF479 CBFA2T3 KTN1 EGFR ERCC4 EZR RECQL4 NAB2 SDHD CRNKL1 NF1 BLM COL1A1

Column: mmc4.xlsx-LAT_allmutations-Gene
Caption: mutations are listed to the left of each heatmap (all mutations are listed in **Table S3**)  Table S3. Somatic Exome Variants, Related to Figure
Genes (2075): PPP1CA NPY2R LFNG OBSCN ZNF219 ZMYM3 CLEC18B PCDH9 CAMSAP2 GOLGB1 PTPRM KRT4 ZEB1 SPTBN5 ING1 CNBD2 ZYX PRB4 OSMR IRF2BPL DIP2B TBX5 CD300LG MARK4 EEA1 MAST4 SORCS1 MRGPRX3 PFKFB3 SON SBSN NDC1 PHF19 PDE2A DSTYK OR2M3 COPB1 MCTS1 ANKRD53 SGPL1 CDK7 GAS7 NBPF11 SEMA3B PRR14L ACTR8 CCSAP APCDD1L SUSD1 ZNF518B PHF21B LEPR C8A CLEC4M DGKB ARMCX4 PAX3 LRRC66 ART5 USP37 BMP1 EXT1 CACNA1H SALL1 LILRB4 TMEM156 C16orf89 GSC2 TAF1 ROBO4 ANKRD34C TMEM64 FAM131B NDUFAF3 NAV3 MYCBP2 ADCY1 TBC1D10A NINL PLPPR3 SPRY1 REG3A PHGR1 NUDT16 TMEM14B TRIM6 TAS2R38 DYNAP TGIF2 NRN1 SKP2 CHST15 PPP2R5D TSPAN16 MYH4 TRIM14 LRRC8E ARHGAP45 DSCAM ADARB2 SIX1 BDKRB2 GLS BCL2L10 FASTKD5 OR5H14 PCDH17 CD163L1 FAT4 TUSC1 STXBP6 SCYL2 DST GLI3 PLCH1 MAGED1 ADAR ELMO3 EXT2 PHC3 LPAR6 MAPK15 LSAMP NAT16 UNK ELK1 ACOX2 TSACC ZBP1 LRBA SLC7A4 WNT10A WDR87 CDK1 BCAR1 PCDH7 CEP89 GFPT2 NFATC3 SPTY2D1 POLRMT PRSS3 FLCN BCCIP UMODL1 ANTXR2 TCF4 RNF157 SEMA4F ARAP1 TEAD3 CRYBG2 PRDM9 COL5A1 ZBTB20 PLPPR1 C1orf56 ZNF226 SIPA1L1 PRH2 TRPM7 ANP32B BTBD6 C10orf88 RO60 UBE2O CCM2L CCND3 FAM47B KMT2D ZIM3 ANXA9 SLC23A2 GZMA AFP CCDC60 DSG3 FOXD3 NCKAP1L CRAMP1 RB1 KLK8 RNH1 FAM91A1 PRB3 NDUFAF7 BRD9 ZFYVE16 RBMXL1 TEX14 PHRF1 EGFR TTC13 LAPTM5 SMARCA2 COMP F10 AKAP9 ZNF135 PTPN23 FBRSL1 IRX1 SACK1B SOX6 MYH15 PDE4B ALLC CEP120 FAAP20 PRUNE2 NSRP1 CNGB1 CNTN5 VEZF1 B3GAT3 RTN1 ANKS1B GREB1L VTN C21orf58 ZNF281 BTBD19 SP140L ZNF713 PPFIA2 SOS2 RASEF GUCY2D CPS1 ZNF726 ZNF423 FRAS1 NOVA2 MAGEC1 XKR6 KMT2C DDX11 HTR5A MYOZ1 LRFN2 OR8H2 FAF1 NLRP3 ACTL10 RAG2 SLC6A5 EXOC3L4 CTCFL CRYBA2 CCT8 KIF5B PIK3C2B LRRN3 PCDHGB3 ATL1 PCDHB7 MPEG1 ADAMTS14 SIK1 ME1 TP53 CACNA1D HDDC2 PHKG2 TTC12 LYZL6 TDRD9 TKFC RGS18 POU3F2 MYL11 RARG AOC2 PRKAG1 ZNF736 FSTL1 USP28 FLRT2 DNAH7 MUTYH NFASC KDM4E WFDC8 ENTPD1 FREM2 CXorf38 GRM8 USF3 CACNA1A PRELID3A ABCB1 GABRG3 MED12L ATP9A GRK5 MYBBP1A RPS27A KCNH1 MARVELD3 HOXC5 CDC27 FLNA MEIOC MKNK1 LYPLA2 SLC52A3 FAM186B ZNF814 BAIAP2L2 TCP10L MEIS2 DNAH1 PGCKA1 BRCA1 TMEM130 EMID1 TEX35 NFIX PARP4 POM121L2 GRID2 ZNF317 SCLY PPEF2 MUC7 IKBKB RPRM ZNF551 SLC38A3 COL6A2 OR10T2 ZNF141 ANK3 SPOCK3 ZNF268 SLC26A7 IGFBP1 CFAP61 OR4K1 SMC1A ARHGAP39 SH3PXD2B NDUFB11 MRPL9 STRADB ANO8 SPEN PRPF39 SECISBP2 ODF2L ATP7A SLC38A8 SPOPL MYO1A HCFC2 CCDC183 CHD4 SEMA3E BLTP3A LAS1L ZNF704 CADM2 ATP13A4 HELZ2 SCN3A RTL1 VWA3B PEG3 MYO7A MTPAP PRAMEF1 NPFFR2 ITGB6 ZNF416 KRTAP6-3 FIG4 OXNAD1 TSHB INO80D TMEM145 BIRC6 SPIN2B LAMC2 ARHGAP26 GK2 ESM1 GAP43 MTO1 PHF20L1 CKAP2 TGM1 IPO4 CSMD3 CNOT1 PWWP3B FLNB SIPA1L2 BZW1 METTL27 TGFBR3 TOGARAM1 TTN IQCB1 SSC5D CRYZL1 ZNF492 ZNF180 UGT1A1 PXDN PRSS35 STRIP2 UTF1 FBXW10B TRIM7 PROM1 ZNF354C PLA2G3 H1-4 WNT11 ZNF614 LRTM3 C14orf93 DVL1 FBXL18 ZNF493 ITPR1 NCOA1 KRT36 PDPR SNCAIP HAPLN2 PCNX2 HBD ATP1A3 CDHR5 CFAP46 OR6N1 WDR75 PRELID3B SLITRK4 MAGEB2 MATR3 MYO7B MCOLN2 C1QTNF12 PIEZO2 RB1CC1 FAM111A BCLAF1 WDR90 MAGEB5 CNNM4 GABBR2 FANCL MGAT4C PRMT2 SYT1 KRTAP12-1 DBX1 LACC1 MTMR4 DACH1 VAT1 TMC4 MECP2 FAM186A ROS1 CFTR SLCO1B3 TDRD1 HEYL ABCB4 NXPH3 ZFAND2B TFAP2A SPEF2 FNDC1 MASP1 FAM171A2 ITGBL1 EEF1AKMT2 KRT18 PPP1R9A LTA4H CACNA2D1 ARID5A NUP155 SEMA5B RIGI AP5Z1 TBC1D10C PCDH12 CXCL17 XYLT1 NAP1L3 SPP2 GATA4 PIH1D2 ZNF227 RNF220 MAP3K11 DAGLB GAD2 WDFY4 ATP6V1B1 ALDH3A2 TAOK2 CEP192 GPR174 OR11H4 PRR11 CYP2W1 ZNF586 PTPRZ1 NSUN6 ZBED6 MPDZ SLC5A8 FNDC5 GHR PRMT5 BCL9L PIGW OR4C6 TRIM59 GPR179 SOCS7 GZMK ACADL STX18 CALR NUP205 USF2 NACAD SETMAR STXBP2 SARM1 DYNC2I2 MYO16 PINLYP ADAMTS17 SLC9A3 ZNF354B TDG ANO6 ZFYVE19 ZNF579 EHBP1L1 NMT2 TPCN2 SYCE1L CTRL SYF2 SI KDM2A TMPRSS13 CEP126 ZSWIM2 CUL5 ANXA10 KBTBD11 SMCO1 MLXIP EMC9 UCN UBXN11 ZNF770 NCDN ITGA2 NAGPA MYH8 GOLGA6L2 DCAF4L1 TRIO ST13 KIF25 C19orf44 ZNF549 CRLF1 LIMS1 ANKRD36 FRMD4A SEC14L2 ZZEF1 RRP15 KPLCE CSK CRISPLD1 RASGRF1 GRAP2 ZFP92 PPIP5K1 DDO INTS1 GLB1L3 MAPK14 XIRP1 FAM110D TSC2 MARK2 MRPS9 ZFP62 AGMO STK36 KIF13A DLGAP3 RNASE13 BHLHE41 GCNA DOCK6 ADAM12 SIRT5 PCDHAC2 RALGAPA1 GPAM COL3A1 RASGRF2 DAPK2 ZNF28 ZNF345 RELN ANKRD9 GPR31 PREX1 ITGA8 SMAD4 ZBTB49 BRSK1 TUT4 ITGA7 SOX8 DIAPH2 TLCD2 CMYA5 CCDC33 SLC35G6 OR10J5 ADAP2 KALRN SGSM2 ZNF575 PDHA2 OR5D16 SCAF4 OR9G4 MSX1 ZMYM1 OPN4 CSPG5 ANKRD26 KRTAP4-9 RBM7 ADAMTS2 BLTP1 OR5M1 TPBGL SNAPC5 FSIP2 SNAP25 PLPP6 PIK3CA ALPK3 C6orf132 DNAH11 CBFB IGFBP4 UTY OR52N5 FAT1 BROX ZNF534 FGB TGOLN2 ZNF160 SIMC1 SLC26A4 ZIC4 CELSR1 AP3B2 COL1A2 JMY ALDH18A1 MED12 ZNF429 CALHM1 C5orf34 POU5F1B EFCAB9 SPATA31E1 ADAM21 KCNQ2 SDE2 PAPLN RHPN2 SACK1D CCDC82 DNAAF9 FRYL ARHGEF6 SLC25A20 SLC39A12 ADAM29 YY1 ZNF267 OR5M9 TPSB2 ANKFN1 MUC5B AMPD2 ENPP6 TNPO1 TBC1D9B DMXL2 CEP295 SPATA31F1 ZNF358 OR10G8 TRDN MZF1 TLR9 RIC1 LAMA1 UBXN4 FAM234B PNPLA8 COL20A1 ZNF816 UTP23 KMT5A LITAF TIMM50 MYOD1 SHROOM1 PCDHA1 FNBP1 PLCB4 ACACB COG2 HNRNPA2B1 MLIP STARD4 CDH4 COL11A1 PRRX1 PITX3 BRWD1 HS3ST4 KCNC1 GPR101 OLFML2B ROBO2 TCHH IFNAR2 FRG2B UQCC1 HNRNPC SOCS1 WNK2 JAKMIP3 NOTCH3 ADAMTSL1 GPR52 FBXO10 AREL1 DNAH9 PKP3 GRIN3B GRIN2D RAB2A COL6A3 RNF40 MCF2 NEMP2 ZNF208 FAT3 BTBD8 LYST ZNF841 MEX3D PRB2 TAS1R2 ZNF708 TMEM123 AMPH SEMA4C ANKRD65 MASTL MTERF2 LMO7 ZNF391 TMEM170B PCDHB8 CRYGS HAMP ZNF239 ZNF830 CSKMT PTPRN RC3H2 ABCG4 CNDP1 ADAM23 LRATD1 BSN ASH1L OR52B4 KIAA2012 LTV1 DSEL ZFHX4 CCL28 NAP1L4 KLHL18 SRRM2 STK35 PRDM2 SLC5A7 ANGPTL1 FSTL5 FGD5 HRC POLG APC ATRIP SPARC MYO3A ADRA1B MAP2K2 NPAS3 KIF18A NME8 MTSS1 ZNF133 NPHS1 FCRLA KLHL40 MAGI1 CDC42BPA C2orf42 CCDC78 LMTK1 TMEM184A COL9A3 RBM47 ZFR2 CUL9 RAB40C OR10A7 ACSF2 TSTD1 TSEN54 ADAD1 ALS2 SPN GEMIN6 DGKZ CLN6 UBXN7 ITK PWWP2A USP38 TMEM63C POMGNT1 VPS13D ICAM3 RBMXL3 NLK TTC36 FRAT2 GNMT C2CD4D MMP27 KBTBD7 IKZF1 UNC45B UNC93A MS4A3 SH3RF1 ZNF257 PCARE WFDC1 CHD6 EIF3B LAMC3 CCDC181 NDUFV2 THEMIS SNX13 ZC3H18 CTNNB1 HERC6 PSTPIP1 ZSWIM3 IGSF3 TRIM25 SMG6 TMEM151A MATN4 GZMB TNRC6A CLUH RFX6 PKNOX2 NAPRT QSOX1 ZSCAN25 GPR78 SLC4A4 MAP3K7 TBX20 YIPF1 SLC4A8 TAS1R1 SCN5A SOCS6 CPEB4 PCDH10 CDHR3 PLPP3 TRIM38 CNOT6 ZSCAN10 NRN1L TJP2 VIT KRTAP9-2 KLHL35 PCDH11X FZD9 KCNH3 CSPG4 CPT1C OR5H1 U2AF2 ZNF383 PLXNA1 TBC1D4 SCRN1 MAP7D1 PTGDR DIS3 BDP1 OR1C1 PPP1R15B PSME1 TTLL5 SKIC3 KDM1A EBF3 SLC12A9 NUPR2 KMT2B ZNF14 LRP5 OGDH CPNE4 CWF19L1 ESR1 ZNF813 ARID1A SLC39A8 HDX KIF5A HOXB4 PCDH18 KRTAP21-1 REN NANOS1 VN1R4 ZNF430 AGXT2 KBTBD13 MAGEB4 DNAJC4 PPM1D GNS SREBF1 KAT6A PRPF38B ZBTB8B CHMP2A LILRA1 RETREG1 MCM8 GPR85 CES2 TPTE2 MAP6 MED24 SHISA8 HIF3A ZNF716 DPYSL5 ADGRL3 SGCZ SOX3 STK11IP TLN2 SP110 PNPT1 SCARB2 LY96 RALGPS1 DCHS2 PRDX4 CLPX LETM1 ZNF729 FGF20 PRORP F12 ASCC2 SAMD10 KLHL4 VMP1 GPR158 USP54 RANBP10 POTEC PCSK5 MBD2 TTC28 TOX TGM7 ENPEP HID1 PUS1 OR2L2 TAGAP NUP188 ESPL1 DDR2 WRNIP1 NAPA FRG1 BACH1 DOK5 ZNF433 AFF3 SLK AFDN CHKA ZNF587 KLF15 NEFH DAP3 AQP10 CEBPB ST3GAL2 IBTK TENM3 ITSN2 SLC35F2 TUBGCP6 MOV10 GABRA2 OR2T34 SNAPC2 ADAM18 SLC24A3 C1orf210 SCG2 PACS2 RNF225 PRKCQ SYTL4 PCDHGB2 MED16 SLX4IP PCLO PDE11A PBRM1 CSMD1 USP24 PBX1 SOCS2 GRM5 GRIA4 TRIM60 TOX4 SLC25A18 PKP1 ARMH4 PTCH2 TRPM3 TINF2 DCDC1 UGT1A9 LPCAT4 SLC14A2 EYA2 QRICH2 POLA1 PCDHB13 ZNF714 KDM4A TMEM121B PABPC4 EYS NEB ANXA2 ZNF678 FLG KCNH5 MVP CCDC62 SACK1H ACADSB EVPLL PRTN3 RANBP3L BPTF MICAL1 KDR ARID1B RPGRIP1 TRAF7 TRAF3IP2 OR1F1 SAXO6 ZNF385D LAT CD109 TRPM1 NUDCD2 MST1 GLYATL3 TBC1D10B PRG4 PLEKHO2 RASA1 SLC9C2 NUAK2 PASD1 SELPLG DIDO1 TXNDC2 DGKD NSD2 ZNF676 KLHDC1 ACE2 ZNF709 BCL11A EEF1B2 ASPDH IRF2 IL6R POFUT4 LIPI SEC61A2 OSBPL5 POLR1D FANCF TCF23 DOCK2 LARS1 FOXRED1 MAP3K3 LIN37 TSPAN19 ASPN KCNH2 AGAP1 DCAF8L1 BCL7C LCP1 ZC3H6 RGSL1 ADGRG4 JARID2 ETNK1 DDX20 CYP3A5 FOXD2 SACK1G TXNDC5 STUB1 UBE3B HADHA HAND1 ADAM30 GPLD1 CAMSAP3 OR4D9 DNAH3 SF3B2 METTL4 ABCC9 SLC17A1 ABCA8 TACC2 AMFR PDZRN4 DNAH17 LRRC37A3 DRAP1 MTHFR CARD10 ADGRB3 TMEM254 PNLIPRP3 STBD1 CNTNAP5 TRIP12 SHOX2 TRIM77 KNTC1 CACNA1G JMJD1C CCDC40 MACF1 SYNPO ANO1 KCNN4 DSG4 FAM89A ATAD3B RORB FOXN4 SERPINA6 CCSER1 SLC3A1 JUND EP300 OFD1 KLHL12 CDKN1C SGO2 RFPL4AL1 ZC2HC1A IGBP1 THAP1 ASB11 P4HA1 STX4 LARP1 PLXNB3 CCT5 KCNJ2 CPEB2 ZMIZ2 OTUD7A KIRREL3 GDF2 MS4A5 HEATR4 FSCN3 SLITRK2 SMARCA1 PARD3 HIPK1 BSND SLC39A10 OPA1 PPM1A GON4L OR4A5 NKX6-2 FCGR2A ESF1 CDH8 PABPC3 NTRK1 TANC2 RIOX2 GMEB2 ZBTB24 MAZ MED14 SOX10 CAMKK2 LRP12 OR2M2 SAMD11 SLC9A1 NRDE2 SGIP1 ITGA10 HDAC7 BCORL1 LRP1B CHRNA1 FMO1 USH1C SMARCA4 H2BC21 CALML6 NKX1-2 SPTA1 PKD1L2 FGF13 AP1B1 TASOR2 LUZP1 ASIC2 KLC2 SLAIN2 RPTOR ATP6V0A2 ZNF850 PLCG2 TIMM29 CPXM1 PJA2 BNIP3 CERT1 CFH DDX18 LILRB5 SRCIN1 CARD6 ZNF420 BPIFB2 FAM193A SLFN12L PSMC4 PKN3 ANKRD11 ZNF664 TRPM2 CAPN6 EPPK1 TMEM106B NFKBIZ PLD4 TIE1 LRRC19 PCDH19 RFX7 SH2D3A KRTAP19-1 BCKDHA TRMT6 SH3D19 KLHL29 GATA3 LAMA4 SPSB4 HCN2 IVL FBN2 ZNF585A SEL1L TOPORS PABPC1 FER RAB5A HNRNPL CARD14 RBBP7 DNMT3A MASP2 PLEKHG7 UBAP2 SLC8A1 CSTF2T RNF26 MS4A6A SLC17A3 PCDHGB4 TIAM2 AGBL1 MET ELMOD1 GPR83 LATS1 PIM2 ACSL1 NCOA5 HIVEP3 SLC26A3 SLC35E2B SH2B3 ANXA6 TMEM132D TTBK2 CYP4F22 NRG3 THAP7 PRKAB2 PRMT2IP ZNF679 ZNF140 CD9 ITSN1 RAD23A POU3F4 ANKS6 SPATA20 HMGN3 RERE CCNP RYR2 TMEM184B RAB11FIP1 KRTAP10-9 KRT5 XRCC2 PCMTD1 MAPKAPK2 SRRM3 LDAF1 MYT1 TRIOBP SLC46A2 MAD2L1BP ZNF236 MYLK TAS2R19 CDH10 APOB TBC1D15 SKI MAGEE1 EPHB1 ELMO1 NSD1 ZNF417 CDH11 MAGI3 LMBRD1 CREG2 LRIG1 PPM1J HELB REC8 FAM47C HNRNPLL SERPINA5 ZNF711 CRTC3 OR6C74 SCOC RGL4 DIAPH3 NFKBIE CCL8 LGR6 RBM24 L3MBTL2 GOLIM4 OR2T4 CEP250 MAPK1 PCK1 ANKRD31 ZNF12 SRRM5 PHC1 CNTRL STAT4 HMGCS1 IFI27 SERTAD2 WDR1 ZMIZ1 ZNF875 TNS1 ADCY8 CCDC14 NOX1 LCE1E SLC23A3 PPRC1 TMEM132E TCF20 VCX3A TMEM260 GC MUC17 SLC35G5 RBL2 HHIPL2 IRS4 EEF1G STARD8 NBEAL1 PAAF1 GABRA6 PLXNB1 CLIP2 DCAF4L2 GTF2I OR56B4 ANHX FOXF1 VAV1 EVC2 KCNT1 WDR5B SGCA SMG1 HRH4 ZNF780A HIC2 HRNR ATP10B RNF126 MORC3 SHARPIN ZBTB45 DUS3L RBFOX1 COL1A1 CTIF MMP19 AMER2 MLLT3 CARD8 CENPE ASTE1 FAM110C AHNAK GCC2 SPATA7 NBN GJB6 PRODH2 ZNF90 LRRIQ1 FRG2 TEP1 FAM117B FCRL5 ATXN7L2 A2M MUC4 IL17RC ZFYVE1 TSHZ1 TDRD5 MYCN ANKS1A MUC2 NFATC4 THADA PRKD1 STAG2 PCDHA11 CACNA1S SEMA6C ZNF91 ANKRD54 MTDH DBN1 LILRB2 KIT ACSM4 SFRP4 GOLGA8M TRPV5 ZSCAN5A EML3 NRBP1 CDH5 OTUB2 CYP2A7 HMCN1 MUC12 OBP2A LTBP3 PCDH15 ZNF728 SYNJ1 UBASH3A ADGRV1 CHD5 FZD3 CCDC137 BNIP1 OR6N2 SERPINB3 ZNF253 NPAS4 TLR10 TNK2 GRAMD1A CABIN1 ACSBG2 OR4K15 ELP3 TSPEAR CHRNA10 INTS6L GAN ARHGAP42 KIF26A ATG2A SFXN2 ZNF3 VCX KYNU CTDP1 TPO OTOGL DLG5 GABRB1 DPP6 NDUFB6 BLTP3B EXPH5 OR2AK2 KRT6C SLC25A5 NRXN3 SYTL5 DCXR MEF2C ZNF880 ADAMTS6 WNT16 DZIP3 RBM25 EIF2S2 RARS1 COL22A1 TROAP TMBIM1 YEATS2 ZNF845 NME1 LYPD6B GTF3C3 LRRC4C ANO9 DNPH1 TRMT9B RALGPS2 CS PRPSAP1 MUC3A HDGFL1 RLIM HEATR3 SLC11A2 SIPA1L3 BHLHE23 NUMA1 ASXL1 HERC5 SPAG17 NALF1 MUC16 CTTNBP2NL STON2 CAMKV OR4C46 LAMA2 LRP2 SP8 ZNF563 ZNF765 COL6A5 MDH1 DPP9 UFL1 KCTD20 DNAH2 ADAM22 ZNF43 NEXMIF CSH1 GLE1 NOSIP PSME3 WDR41 ZNF626 PRDM13 USP45 RXYLT1 OR4C13 COQ9 COL28A1 ASB2 EXOC4 BHLHE22 FUT5 CDHR2 OCRL GFRA4 ADGRB1 SYDE2 SPATA31H1 OR10H3 ADAMTS16 CYP4X1 SLC34A3 CYP4Z1 KCTD8 SYNPO2 ALMS1 MRPL37 PRX CDCA4 QSOX2 TTLL12 RP1L1 MAP3K10 OR1L3 NFKB2 SCAPER SGSH CD82 RIN3 FDX2 POLR3H AGBL5 HSF2 RNF214 TBC1D9 WDR72 WWP2 VPS9D1 TSNAX MYO6 PCNT ABL2 N4BP2L2 LAMP5 ZNF469 RYR1 THSD1 EMSY NRXN2 IER5 TOR3A RFPL1 ELFN1 CATSPERT OSBPL10 IFNA14 TNRC18 MDGA2 WDR36 GDPD5 CNN2 PCOLCE2 ERICH6B OR14C36 TRPV2 PHLDB1 DSCAML1 MAGEE2 CHRNA6 OR2T2 AMZ1 NAA15 NFYA IGF2R CACNA1E DLAT TAS2R60 FSCN2 SERPINC1 ABCC12 ZRSR2 TAFA2 KIF17 FOXP1 RBM10 DAGLA SEMA5A MMP21 PDE6D C2CD3 CDK16 DHX38 CTBP2 UNC79 ARMC2 UBAP2L DCHS1 TCF25 EDC4 RELL1 STAC ACE MUC6 SERPINE1 SF3A2 SAMD1 FBXO21 DNAI7 VSIG10L SPEG INTS7 REM1 XIRP2 LRRFIP1 PTGR2 HDAC9 HECW1 DLGAP2 MMEL1 GLYAT TBX19 UBXN6 TMEM209 EGF USP9X JAZF1 FAM171B GRIN2A OR10A2 GNAS PCDHA3 TRAF6 COL17A1 INAVA FBXL15 CPN1 MEF2D SHANK2 MALT1 SLC7A9 IRX5 OR10K2 TRIM29 ZNF83 AGTPBP1 MMP3 IL27 CPSF3 ALG1L2 ANK2 SMC4 TMEM72 PRAM1 STIM1 RNF180 PFAS RFTN1 ZNF285 SFI1 NHS ZNF831 ADAMTS10 MAP1B GREB1 ZNF157 DACT2 RNF145 KIR2DL1 ZNF735 CLOCK ZNF486 MCM9 GALNT11 ADIPOR1 TMC2 PARD3B DNAAF1 P4HTM RAD9A VPS8 INSYN1 ABCD1 PLEC ZNF541 FRMD3 RBM33 MFSD6 CSE1L H4C12 SMCHD1 RPUSD2 DRAXIN PIK3CB DDX27 ERO1A ATM NUDT22 SNRPB GABRA5 NXPE1 CHSY3 PPP1CB SUPT20HL1 SHISA7 BAHD1 ATP1A2 ODAPH HCAR3 ZNF610 UNC80 MTMR3 UBA1 RSL1D1 LRRCC1 POLR2H PCDHB11 LCA5L CCDC160 ADH4 SLC1A6 ZNF580 BEST4 SNX20 MMRN2 PIGA IMPG1 OPRM1 GABRG2 SLC33A2 SCUBE3 FAM111B GLG1 ZNF732 NKAP CCDC54 IGFN1 VCAN MXRA5 CWF19L2 RPTN GNB4 ST8SIA2 HUS1 TNIP3 ABCC5 KCNJ13 MAGEA1 PER3 ZNF761 SARDH BRPF3 PRKCA TRABD2B RAET1E CORO6 PLA2R1 CLDN16 HEATR1 WDR64 FBXO36 SCAMP3 CYP4B1 SIGLEC6 HMCN2 MYO9B ZFYVE28 USP51 MAN1A1 TRAPPC2L RAPGEF2 CFAP52 APOL1 ANAPC2 RABL6 ERAL1 DUSP1 RABEP2 PSD GRXCR1 GRM4 HYI ZNF17 HS3ST2 ARHGAP36 MYH6 REX1BD OR8J1 FANK1 ARHGEF15 RFC1 FAM53B PNMA3 NOC3L IQSEC3 KIAA1614 BRD8 POLQ SYCP2 KRT8 KRI1 NFS1 BACE2 MN1 ARHGAP6 CASTOR1 PSMC3 ATN1 OR4B1 SSH2 SLC27A6 PLD2 DUSP22 DAO COL18A1 MGAT5B SMAP1 SETD1B RHOT2 ZFP14 ARHGAP24 ZNF529 SCAF1 PDE4DIP MYH10 GJC2 TMEM71 ZNF254 TMPRSS15 NMNAT2 LDB3 NLRX1 GIPR DPH6 MAMLD1 ZNF775 SYT7 MAST3 ZNF772 ROR2 SPTAN1 VPS37B MEGF8 UGT2A1 SVIL SHANK1 ENG JAKMIP2 SLC2A3 PZP RAB3GAP1 B4GALNT4 CROCC SKOR2 F5 CSRNP3 ZNF717 NHSL1 RIMS2 STARD3NL ZFP30 KRTAP4-8 MAGEA4 DNAH5 NLRP14 SETBP1 SPCS1 FTMT ZFYVE9 UFSP1 SH2D2A EGFLAM DAAM2 POFUT2 KLHL15 CCDC39 ANKRD30A CHD3 CHST2 RINL EEF1AKMT3 KRTAP19-3 PRB1 ICOSLG ZKSCAN1 CCDC121 HTRA3 JAKMIP1 TTYH2 STYXL1 GADD45GIP1 SOX17 ZNF264 LMNB2 CTDSP1 DNAH14 AXDND1 SMARCAD1 PRDM8 SMC5
